Paper: PMC4046014
Source: Rummagene, which extracts columns of genes from supplementary tables. Genes are given as human symbols even where the study used another organism, and not in the table's order.

Column: v1.xml-Table_1-gene_symbol
Genes (37): PSMA5 PSMD7 PSMC1 PSME1 PSMA7 PSMD8 PSMD5 PSMD13 PSMB7 PSMB1 PSMA6 PSMD11 PSMC4 PSMA4 PSMD6 PSMC2 PSMB3 PSMC5 PSMD3 PSMA2 PSMB4 PSMB6 PSME3 PSMD1 PSMA8 PSME2 PSMA1 PSMB2 PSMC6 PSMB5 PSMD4 PSMC3 PSMD2 PSMB9 PSME4 PSMD14 PSMA3

Column: v1.xml-Table_2-gene_symbol
Genes (20): NUP50 NUP155 NUP85 NUP88 NUP153 NUP205 TPR NUP160 NUP62 NUP98 NUP37 NDC1 NUP133 NUP54 RAE1 NUP93 NUP35 NUP107 NUP214 NUP188
